Paper: PMC10072146
Gene lists read by software from the paper's tables and supplementary files (Rummagene). Names were converted to human gene symbols, whatever the organism studied; row order is not kept.

Column: dddt-17-1007.nxml--Key_Targets
Caption: the targets with the top 8 betweenness values were selected as the key targets (**Table 3**)  Top 8 of Betweenness Values as the Key TargetsUGCGTNFPIK3CAPIK3R1SGMS1SPHK1AKT1IL6
Genes (8): AKT1, IL6, PIK3CA, PIK3R1, SGMS1, SPHK1, TNF, UGCG
